Paper: PMC9708595 (part 4 of 25)
Source: Rummagene, which extracts columns of genes from supplementary tables. Genes are given as human symbols even where the study used another organism, and not in the table's order.

Column: 41380_2022_1621_MOESM2_ESM.xlsx-S1-gene_sets-exDG
Caption: All **1**  Supplementary tables
Genes (1417): WASF1, ZNF704, THOC1, ABHD17C, ZNF418, DAGLA, KIF21B, VPS37C, ECE2, RUNDC1, MIMS2, FAM135B, CXXC5, IL34, RNF112, IGSF10, ANXA7, CSTF2, FGF13, ADCYAP1R1, ICE1, PDHX, ZNF324, RCCD1, NCAM2, E2F3, KIF20B, ADCY6, SHCBP1, PICK1, BSN, PKIA, GRM7, ANKRD36, MICU3, MPHOSPH8, HMCES, KLHL20, COP1, SH3BP5, PDE8B, TRABD2A, CCDC57, SLC16A7, CHID1, RBM10, BTNL9, PARD3, SEZ6L, MAP7D1, SIRT3, ANKRD30BL, ZNF519, RGS7BP, THOC3, ATG4B, GABRA5, DLG2, CAMK2A, BIN1, FAM184B, HAUS2, LRRTM1, GRM1, RSAD2, SYNGAP1, CSMD3, UBXN6, RTN4RL1, DBN1, ST8SIA3, SUMO3, PRKD1, ITGA8, SLITRK3, ABLIM3, GPR85, FAM149A, CYP2E1, KCNIP2, SYT17, STX6, CA10, EEF1AKMT2, ZNF337, BTG3, P2RX5, GLRA3, PLCL1, TSHZ1, ING5, SNAP47, GDI1, ITPKA, DKK3, ASPHD2, TYK2, SNAP91, UTP14A, TEF, IQSEC2, KIAA1614, FBXO41, RGMB, ZFPM2, AGAP3, ARL16, OGT, SBF1, SEMA3C, TNFRSF25, DUSP19, PTCH2, ULK1, SCN3A, NALCN, ATP2B3, CPSF6, MTF2, MTMR1, LEMD3, EFNB3, ALAD, ANO3, CACNG3, MAPK1, RIMBP2, BIN3, SMAD9, PEX5L, CDON, WDR4, RRAGD, CNTNAP3B, NINL, SNED1, DSTN, C2orf80, URB1, TANC2, N4BP2, SLC60A1, PRKCE, CELSR3, MEAK7, FXYD7, SPTBN2, SPAG5, RBFOX3, NCAPD3, SLC25A23, ZCCHC12, AHR, PCNX2, CA7, PATJ, LRATD1, TIAM1, GALNT14, EPS15L1, SEC14L2, MAPRE3, CLSTN2, SLC35F3, NPHP4, PRPSAP2, ZFHX2, KIRREL3, RFX3, SPATA33, MOCS2, TBC1D8B, SHF, ANKRD18B, AHRR, TENM2, GABRB3, UXS1, SYT3, AP1AR, PPP1R1A, IRAG2, LGALSL, EFCAB5, TBC1D26, ABCB9, ACVR1C, DCC, ZSCAN31, SEMA4A, DGKD, THAP11, RPUSD1, ARHGEF28, CRABP2, ANKRD45, CYFIP2, MBD1, SHISA6, GTF3C2, CLVS1, BTBD3, RSPO2, FHL2, SRSF12, LYST, SLC6A6, TMEM39B, RIN1, CLVS2, MTPN, DTD1, TPMT, GALNT13, ATP8A1, SSBP4, KIF13A, PTPN13, AK5, ADCY1, AVL9, PGAP3, SYT5, AUTS2, LRRC2, BCS1L, ELMOD1, ARHGAP20, PIK3CB, EP400, HDGFL2, ANKS1B, PURG, CFAP36, RBP4, ARL14EP, KCNA1, SOBP, TAF9B, CCDC3, MYL6B, GABRA4, ICA1L, NOP56, ELK1, TRIM9, KLHDC8B, VWA5B2, GSPT2, EIF3F, DAPK1, DRP2, RELCH, CCDC144A, DLK2, KIAA0408, GPRASP2, TPD52, ZNF112, TBR1, CREG2, EME2, GSDMB, DGKB, BEGAIN, AMPD2, INPP4A, TCFL5, SYN2, CHMP3, CDC40, GPRIN1, PUS7L, RAB40B, MMP24, GRIA1, SEC14L5, KALRN, ATP11A, FSIP1, CSRNP3, STK17B, SCN8A, BHLHE22, KCNC2, KIAA0753, RIT2, MCOLN3, ZRSR2, MAP7D2, KLHL5, SYN1, BRWD3, HINFP, PSD3, COLQ, PROX1, ITGA7, SLC12A8, LAMB1, SAMTOR, PMPCA, KCNK1, TFR2, PHLPP2, ZNF382, RTN4RL2, PARP16, NSG2, ZNF771, ADGRB2, ANXA11, INTS11, PCSK1N, RASAL1, GABRG2, ADCY3, APMAP, BCL11B, SLC29A4, TCERG1, TKFC, MAP4K3, TSPYL5, FAM193B, PPP1R13B, ARK2C, PACSIN1, GABRD, ARHGAP6, RPUSD3, CACNG8, PCGF1, CIC, SVOP, SCN3B, STXBP1, PGM2L1, PDZD4, KCNMB4, EHBP1, KCNAB2, PPFIBP1, RFPL2, SEPTIN3, TRAK2, BCL11A, GPRASP3, ABHD8, MADD, CIBAR1, CTXN1, SCPEP1, PEF1, PEG10, GALNT12, PIN1, BCR, TMEM35A, SLC41A2, RAVER2, FHL1, DNAJA4, TMCC2, ADRA1A, PPP1R16B, NRG3, HNRNPLL, PISD, CDAN1, ONECUT2, TBC1D1, TMEM178A, PIANP, C3orf62, KCNJ6, KCNF1, E2F5, GLT1D1, IGSF8, CSRNP2, OLFM1, FMNL1, TAMALIN, ENTREP2, FBXO32, PLK5, GNA14, ACTL6B, ACTN2, DENND2C, LMO7, SLC4A7, ARF3, TFB2M, PJA1, CHCHD6, ZDHHC24, TMEM59L, ARHGEF25, PABIR2, NPTXR, TRIM17, NYAP1, TCAF1, NAA25, POLN, LY6H, ZGLP1, CAMKK1, USP31, INSYN1, ZNF589, PCSK2, SLC47A1, UIMC1, MPP3, TANC1, PARD6B, LRFN5, FBLL1, KRR1, FBXO10, AJAP1, UNC13C, GPATCH4, CDK5RAP3, ELAPOR1, C1orf216, LRRC10B, MAP2, FRS3, SEMA5B, SYTL5, WNT10B, TP53I11, GPR162, GNAL, MAP3K14, ZNF71, HSPA12A, YWHAH, SLC9A6, MLLT3, THRA, NEK10, ANKRD42, MIB2, MAP7, FAM131A, TET3, GOLGA8B, TAF1C, CDH8, GALNT17, ARID3B, CCDC22, LMO3, MCF2, GALNT18, SNAPC3, ZNF880, NAB2, RASGEF1A, DOCK10, ANK3, DDN, MAN2C1, MORN4, SPTBN4, MAST1, MATK, NCOR2, CCDC74A, KCNH3, NPTX2, SLA, CCSAP, SHISA7, MAN1B1, CBFA2T3, DMTN, SFXN3, DGCR8, ZNF470, C6orf118, HPCA, ZNF304, SLITRK1, HEATR3, GABARAPL1, LIN7C, R3HDM4, SH3BP5L, ZNF595, USP2, ZNF469, GEN1, RAP1GAP2, KCNC3, CCDC181, JAKMIP1, ZNF142, RNF8, ENTPD6, AP3B2, ORAI2, LIMCH1, HIVEP3, GNG2, GRIA2, LRRC57, AHDC1, DGKI, TARBP1, NOL10, FRS2, EGR3, ZNF682, VPS36, FAAH, SART3, BLTP3B, TSPYL2, STMN4, RAPH1, RAD9A, SLC30A3, DNAJC5G, IGSF1, TTC39C, GARNL3, NPTN, ARMCX2, JPH1, RMP64, NECAB1, RECK, CPLX2, CDH9, NRGN, PHACTR2, ATP8B1, ACAP2, DGKG, RUNDC3A, TBC1D31, CCDC106, CACNA1E, SPECC1, ACTR3B, FSIP2, KCTD16, CACNA2D1, BEX4, MTMR12, SNAP25, SYP, LRRC7, PDE1B, DPF3, GGT7, OBI1, RAB3D, GRIN2A, THAP1, CAMK1D, TRIM11, C14orf132, PPP3R1, MAN1C1, PCDH20, NEUROD1, ZNF354A, CRACDL, GLS2, SCUBE2, FLNB, CLASP1, ZC3H8, AKAP11, PCBP3, DMD, RNF10, ADAM22, STUM, CDK5R2, APOO, TMEM70, ZNF649, TIPE3, NAT10, ZNF460, NPTX1, CCDC159, KCNJ9, CARNMT1, NUMBL, RBFOX1, ATXN7L2, VIPR1, COL6A3, CA11, CAMSAP3, CX3CL1, KCND3, PGPEP1, NCDN, AXIN1, ZNF502, PNPLA7, SLC37A1, CDK20, KSR1, FLCN, ZNF454, VWA5A, TLCD3B, TMEM130, DSP, AGBL3, AP1G2, UNC13A, CHGB, DHX57, NRCAM, ADARB1, RIF1, TMEM17, SH3BGRL2, CUL7, RNF217, PGBD5, PTPRN, DISP3, NPM3, FBXL16, SHANK2, GSDME, PPFIA2, SSTR2, SGSM2, PRR7, METTL15, SRRM3, ERICH3, FN3KRP, PLEKHG5, CEACAM19, MYL11, ZMYM3, DNA2, SLC4A3, PRR14, EHD1, ERCC3, PTPRS, UCHL1, EDIL3, KAT6B, RNASEH2B, ZNF91, COA6, CCDC6, TRMT6, UBE4B, LINGO2, MTHFD1, PTGR1, ATP2B1, ABTB1, ZMIZ2, ADAMTS19, RASL10B, B4GALNT1, ATP2C2, CHRNA1, AP1S1, PRKAA2, KCTD17, ATP6V1H, SPTB, RHBDL3, FGD1, ADGRA2, RASGRP1, ZSCAN30, USH1C, PKD1, TMEM169, HLCS, RTN4R, FH, EHD3, TSHZ2, LONRF2, C1QTNF9B, PCDH8, SNIP1, GALNT16, NRN1, SUGP2, NR3C2, RTL10, ANKRD49, DTNB, C1orf115, QTGAL, XPR1, CCNK, INHBA, B4GALNT3, SLC7A14, FRMPD4, LARGE1, UNC5A, ZNF488, ATP6V1G2, SEMA5A, YJEFN3, APBA3, TCAP, DUSP26, EFR3B, PCDH15, MAST3, PPFIA4, NOL6, ELFN2, DNM1, CYRIA, PRRT1, HYDIN, INKA2, HDX, MYSM1, NCS1, LTBP4, SAMD3, RNPEP, PSPC1, ST6GALNAC5, KLHDC8A, PTCHD1, COQ3, GATAD2B, CDK9, TENT4B, MAP2K1, IL1RAP, RIPOR1, KCNA3, REEP2, AIFM2, NEUROD2, RPTOR, RAB11FIP4, SLC25A41, RMND5A, GPR27, QTMAN, CGREF1, C8orf34, DVL2, MCTP1, COG1, NEURL1B, SULT1A1, PTMS, C21orf91, KCNT2, SLIT3, ZNF74, CALN1, TAFA1, SETD3, USP28, CSMD1, KSR2, C15orf61, BEX1, CRMP1, GRIN1, TMEM25, COL11A2, MYOM2, NECAB3, TMEM266, NEURL1, SLC9A5, RPL4, ICAM5, ASPHD1, CDC42EP3, CDIP1, HRK, CNRIP1, TSPYL1, DUS1L, CDK17, ZNF446, TMEM108, CORO1A, KIFC2, P2RX2, GLS, ANKRD52, TMEFF2, BCL9, DIRAS2, THUMPD1, CTBP2, STARD3, NBL1, PITPNM2, TXLNB, CNIH2, ADAM11, ZDHHC22, AMER3, POU6F1, DNAJC12, RBM24, CRIP3, FAM241B, FABP3, NISCH, HYCC2, DMPK, LIN7A, WDR17, FAM107B, MROH1, IFT22, PIGZ, PDE2A, LRCH2, KCNJ3, PM20D2, MEIS3, DNAL4, ARID1B, FLRT3, HTR4, SCN2A, HOOK1, KCNIP4, CNOT12, SYT4, AGAP2, ANKRD13B, SLC6A15, ROCK2, PTPRK, TTYH3, UBALD1, POMT1, MLXIPL, C11orf87, CNGB1, TMEM44, CIZ1, ARHGAP44, SNCB, PSMG1, BICDL1, SEMA7A, MAL2, SEMA4F, MAP3K20, EXOG, THBS3, CRTC1, ZNF66, FIGNL1, COL25A1, MTA3, TUB, SYCE1, INCENP, VPS26B, PRRG3, APBA1, AP4B1, VPS25, SLC12A5, GUCY1A2, MPPED2, SMAD4, RASGEF1B, ADAMTS16, MRTO4, MPP2, PHTF1, FAM114A1, BRPF1, TRANK1, ARHGEF18, HOMER3, SARM1, SOWAHA, TMEM170B, CCPG1, HSF4, ZNF746, EML5, FAH, TUNAR, SPATA7, FRRS1L, NAAA, XKR6, AACS, TRIM46, CHRM1, THY1, ZNF549, PDIA5, CBFA2T2, AGFG2, SSX2IP, CACNA1B, CADPS, VCF1, PNCK, KCTD4, STK11IP, KLHL2, DUSP14, RALGPS2, DACH2, RGS14, ZNF667, XRCC4, SHMT2, NAPG, PRDM8, ARPP21, CALM1, ADAM32, PRR3, KCNV1, SHISA9, TTC3, MRAP2, C2CD2L, SYBU, NAPA, SYNPR, IQSEC3, SYT13, PPP3CA, CIT, SPG7, SMAD3, GPR22, TRPM3, LIMD2, GMFB, TMEM121B, NRP2, CNIH3, MDH1B, TNNT2, SPON1, PEA15, KCNK12, SMPD3, KIF16B, ENC1, GPRIN3, NEXMIF, GNPDA2, MATCAP2, ASIC3, ZFYVE28, CCDC34, DAB1, SYT7, TSPOAP1, INPP5E, ZNF583, LNX1, PTPRO, ARFGEF3, NGEF, MMD, ZNF273, CHPF2, BICC1, ZBTB47, BEX2, ZNF326, DOCK4, ESYT3, SYDE2, PCP4, SYNJ1, ZNF208, TRIM44, SIPA1L3, FBXW11, PDZD7, ATXN1L, PCNX1, GABRA2, C19orf44, SERGEF, GNB1L, DNAH6, UPF1, BMERB1, DLG3, PLEKHA2, FBXO34, MBLAC2, TAFA2, ANAPC1, CHST1, CAP2, CACNA1D, YWHAG, GRM2, LAMP5, STX2, KLHL35, FILIP1, ZMYND8, TMEM86B, RPRML, SMARCA1, PTK2B, SNX32, DOT1L, NBEA, HAX1, PPL, RAB9B, MED27, YPEL4, SPEG, FFAR4, CEP112, ATG16L1, MLLT11, SLITRK4, TRIM54, SH3GL1, SFT2D2, CDK5RAP1, ARHGEF17, TDRD9, FZR1, MMP17, DCTN1, OVGP1, RIPPLY2, LYRM9, NUP88, TTC7B, NREP, LMNB2, ATP9B, VILL, GPR83, NRP1, ZNF540, CDH18, AGPAT4, ZDBF2, VARS2, RNF40, NFX1, RHBDD2, ALDH3A2, AKAP5, ANKRD20A1, SAMD12, MYCBP2, USP38, DTWD1, DSTYK, CAMK1, PSRC1, FNDC3A, RPN2, CEMIP2, DDX49, ZNF780A, NPIPB11, BASP1, ALDH8A1, SYNPO, REPS1, PLXNA4, MED13L, MALT1, ZNF571, CRHR1, INHA, TCEAL5, DMXL2, ANKRD11, PHYHIP, KCTD3, PDK2, EXOC7, RSAD1, PPIP5K1, CARM1, INSIG2, C1QL3, C1QL2, RHPN1, FKBP1A, RABL2A, NMNAT3, HDAC9, TAF4, SLC25A14, MTFR1L, ZBTB20, KLHL29, SPHKAP, ATP8B2, ATP2B4, PALM2AKAP2, RAPGEFL1, SLC68A1, C1QTNF4, GRIK2, MAP10, ZNF341, DGKZ, STXBP5L, VSTM2L, ZCCHC17, CIP2A, JPH4, TGFA, AMY2B, TBCC, COL27A1, PTPN23, PIGT, CELF3, POLG, LRRTM2, PRKCG, MYRIP, PRRC2B, RYR2, BLOC1S2, FAT4, CHD3, PSD, TCEAL2, TSLIG3A, CLSPN, MRTFB, PRKCI, SAT2, PPM1E, FBXW4, CSMD2, DLGAP2, TMEM120B, KCNA4, B3GAT1, FTCD, CNTNAP1, NELL2, CDK5R1, FGF9, DLG4, P2RX6, SLC24A4, REXO1, DIAPH2, ATAD3A, INPP5J, CAMKV, KCNC4, PGM2, PSTK, JAG1, PLXNA1, GFRA2, SLC8A2, WDR44, MIS18A, TLL1, CSNK1G1, RASGRF2, SPATC1L, DNASE1L2, RNASEH2C, TRMU, PLPPR5, NETO1, TTC28, MBNL2, BEND6, CAMK2N1, RNF25, BDNF, YWHAZ, PRICKLE1, ALDH1A2, TRIT1, ZMAT4, MAP3K4, PPP4R4, BRD1, SIPA1L1, RAP2B, CCDC28A, CELSR2, TDP2, PNMA5, RABGAP1L, SNAPC4, ACAP3, GRIK5, SIRAL2, FHOD3, EIF4E3, POSTN, AK4, LHFPL5, GFOD1, TCERG1L, ERO1B, MIPEP, AP2A2, P4HTM, LEPR, MAMLD1, STXBP6, EXTL1, CBARP, POLE, C1orf167, LMTK3, PDYN, LZTS3, FBXL18, ZBTB18, NPY1R, NPEPL1, JPH3, KIAA0930, SLC17A7, SLC24A3, ZNF233, CHRD, PCLO, KIAA1549, FBXW9, PEX26, PTK2, ACTN1, DDX51, RMDN2, CCDC77, CSTF3, TMOD1, HPCAL4, OGA, SPATS2, PWWP3B, LPAR2, MICAL3, NOPCHAP1, GUCY1A1, AMT, EPHA7, IPPK, NSMF, CFLAR, MRNIP, SPIDR, EEF1A2, SLC1A6, ERC2, GAK, KCNJ4, CAMSAP2, GRIN2B, SNPH, TTLL1, GNB3, SEH1L, MAPK3, INPP4B, PLK1, SYNE1, GOLGA7B, AKAP8L, MICAL2, MYH9, PAK6, B3GALT1, COL19A1, HLF, PRKACB, ZNF518B, STRN4, NPIPA5, CACNA1I, STRIP1, PNMA3, PLPPR4, PKIG, FAM153A, TMEM198, ANKRD62, CACNG2, SYN3, TTC9B, ADAMTS8, QTRT1, DNAJB5, CDK10, NLGN1, BAIAP2, CDHR3, RNF146, TAF7L, CELF5, RASA2, ORC5, DPF1, APOL2, MBTPS1, MICU2, CELF4, BTBD9, PLK2, NAA16, ARFGEF1, BBLN, KCTD12, SH2D5, NEIL2, CAMK2B, MCF2L2, KCNQ3, ARHGEF9, IL17RA, YY1AP1, GRHL1, EPHA6, IFT122, WDR46, RPUSD4, KCNS2, TXNRD2, SDCBP2, AGO1, STOX2, DPY19L3, ZC3H14, SLC16A2, TNPO1, XPNPEP1, CALY, PLD3, PDIA2, SPATA6L, ACVR1, STK32C, STEAP2, BTG1, KPTN, ADCY9, CELF2, PIGB, CNKSR2, DOK6, B3GNT4, LRRC37B, TMEM106C, CEP70, ZNF706, CSAD, STT3B, CHD5, PMM1, CACNB3, LAS1L, SUSD4, CLTB, LRRC37A2, PRMT7, SIMC1, SEC16A, FBXO17, SMIM43, MPDZ, CALB1, PCDH19, LRTM2, TECPR1, GABRQ, CCDC138, MINK1, USP49, RAB15, DLGAP3, CPT1C, PDE6B, KCTD9, ZNF662, HPCAL1, NAF1, FIGN

Column: 41380_2022_1621_MOESM2_ESM.xlsx-S1-gene_sets-ASC1
Caption: All **1**  Supplementary tables
Genes (1438): ZNF385A, PARP6, SEPTIN1, NFIA, ATP1B2, EHMT1, ZFP82, ATIC, RIGI, HEMK2, PLOD2, ASPNAT, NEK7, BMPR1B, TKT, CHD2, GSTM4, ZFP3, PDE4DIP, AFG1L, MDN1, PDLIM3, FGFRL1, SOX9, SLC4A5, CCDC125, EXD3, FEM1C, ABCA1, PGM1, NSMCE2, MSX1, PHGDH, PARP16, PBXIP1, MR1, GABPB2, RAMP1, SDC4, CIRBP, AGL, SSPN, BBS2, PMM2, CLUH, GAREM1, GOLGB1, ACAD9, EFEMP2, DPY19L3, GNA12, ALDOC, GPSM2, BTBD8, ANKRD45, MBD2, BCAS3, NEBL, PEX11A, HMGCL, ACSS3, SRRT, RAB34, MFAP3L, FJX1, PI4K2B, KIAA1671, MMP28, PHF21A, MYO10, CRY2, ITPKC, PPP1R1B, AQP4, ARHGAP32, RNF19A, FIGN, PTGDS, GEMIN8, SNCG, FOXG1, SPRY2, NT5C2, FXN, SLC35H1, ZNF221, GRID1, SYTL4, HMBOX1, FAM185A, TECR, CLDN10, GAS2L1, CYP4V2, RFTN2, DORIP1, NRBP2, STK17B, MYORG, DDIT4, SUPT5H, CNTNAP3, RGS11, MTX3, STX18, ANO10, TIPARP, RPUSD3, PLCG1, BICC1, B4GALNT4, NHS, ADGRG1, MKNK2, GRAMD2B, PDE9A, SLC39A12, GRAMD1A, BRCA1, RCN1, GPT2, KNDC1, USH1C, PCNX3, STH, MTA2, ZNF112, STK3, ADGRV1, AIFM3, ERRFI1, CARD19, ANGPTL4, TOM1L2, BDH2, PHOSPHO2, SRRD, IDH1, RAVER2, MMUT, F3, SLC19A1, PPP2R5A, PARD3B, PIK3IP1, LTN1, ATXN7L1, DNMBP, TTLL4, FTH1, GPR37L1, ARID2, RGL1, GPR75-ASB3, DDR1, COQ8B, DMAC2L, GABRB1, FMN2, PMP22, MAST4, CAB39L, CAMKMT, TAF4, GLIS3, S100A13, ZNF846, DCLK2, DNAJC3, HERPUD2, CADM1, LHX2, MACF1, PRELP, ZNF684, CPSF7, DBT, C1S, FAT3, RMDN1, BET1L, CCS, CEP85L, NSMCE4A, MAPK11, HOPX, CCDC159, BBS10, TUT4, CACHD1, SLC14A1, PHF8, APOL6, TET1, NDST1, OPHN1, FGFR3, TMEM170B, CGNL1, AASS, CAPZA1, COL16A1, ARHGEF10L, NWD1, HSD17B1, MCEE, PJVK, PIF1, TNS1, LRRC8A, DENND4A, ATG4D, PLGRKT, SRGAP1, PLIN5, PMP2, GFAP, LGALS3, NBPF1, SMARCD3, STK33, ETNPPL, ZNF460, INTS3, TRAF4, INVS, SNTA1, CNNM4, PHLPP1, ITGB4, PIDD1, PFKL, IDNK, MOV10, NPR2, ZNF660, SLC44A2, SHC4, PTN, RAPGEF3, DCUN1D1, CSDC2, COQ5, KLF7, WWC3, ZNF768, IL17RB, SLC6A11, SCYL3, C5, COL28A1, UBR4, TARBP2, FYN, METTL17, TMED8, PYGO1, NR2F1, NTRK3, ARHGEF40, PFKFB2, RFXANK, NRF1, C19orf25, HAUS7, BEND7, CHD9, ZNF234, KCNJ10, EFS, ADAMTS10, SON, PCBD2, DTX1, LSAMP, TGFBR3, RORB, TMEM132A, CLIP1, EARS2, FADS1, EIF2D, EPS8, GATC, SH3BGR, HIP1R, AMZ2, GABBR1, ABI3BP, CRELD2, PDCD6IP, SLC7A6OS, GPR161, DAG1, SP110, PDGFRB, NUMA1, KIAA0319, NPHP3, CKB, ARHGEF10, BOC, TUBB2B, PRDX6, TULP3, FAAP20, TREX1, TUBD1, CTSH, ZNF320, WASF3, CSRP1, GPAM, FABP7, PPP1R3C, AKR7A2, CPE, TRIM56, ECHDC2, NBPF15, ACSS1, GYS1, MTARC2, UNG, ZFHX4, SLC1A4, SLC15A2, TAB1, GPD2, NACC2, ZRANB1, ARFGAP1, METTL2B, PPFIA1, DCLRE1C, SMTN, MEGF10, TMEM216, SLC29A2, ASTE1, SLC35G2, AFF1, GSTK1, DPYSL3, CAPN2, APC, EIF4G1, GGH, ABCD2, SGK3, ZNF772, TAF6L, GPR173, ENTPD2, ZC3HC1, GLUD1, ALDH4A1, ZNF354C, DLG5, WDR81, ATP2B4, ELOVL2, MTMR10, ZNF680, VEGFA, ZNF135, PPP1R35, ADHFE1, ALDH1L1, GTF2IRD2, EPS8L2, NHERF1, MUTYH, IGSF11, GYG1, HMG20B, SIGIRR, CAMK2G, BCR, SGCD, LGR4, ADAMTS13, ATN1, FN3K, CHI3L1, SUOX, KIAA1958, CTDSPL2, ENTREP1, BEST1, IQUB, TSC2, DCAKD, NUPR1, PDPR, ZNF35, WBP2NL, TMEM132C, CDH4, ACADVL, ITPRIPL2, FLYWCH1, AASDH, SPNS1, RBMX, MYLK, HES6, APPL2, STUM, LRRC24, TTPA, TMEM94, PDK4, NSRP1, MYO18A, KCTD15, DBF4B, NFIB, SLC27A3, SLC7A2, ZBTB43, SLC46A3, SYNRG, ALDH2, PRPF3, SORCS2, KATNAL2, ZNF585A, TBL1X, ITPKB, PHACTR3, BCL7C, TNC, DNASE1, GSN, WFS1, COL5A3, PRODH, GBF1, SMIM29, PHYKPL, SFMBT2, NAV2, FGD4, ERI2, PDLIM5, WIF1, TPCN1, POU2F1, POU3F3, MAMSTR, FHIT, PRDM16, TMEM129, ABHD17C, WDR49, ANO8, TSPAN9, RYR3, ETFBKMT, SLC48A1, BMPR1A, SNX21, FBLN1, DRC11, ELMOD3, MTHFD2L, NAGLU, SLC25A29, PAQR6, ZCCHC4, PTPN13, CBY1, CYP4F3, DGCR6, SYNPO2, LAMA1, NOTCH2, ZFTA, SLC25A37, ZSWIM6, PLEKHB1, RASSF4, AKAP10, DDX39B, ERV3-1, PTPN9, GCAT, BCL9, MERTK, LRRC1, MLYCD, WIZ, PPP2R3B, TNFRSF1A, MYH14, REST, KLHDC1, PFKP, VWCE, ZFHX3, TRAF1, LGI4, ZNF438, PSAT1, MED12L, ABCC9, ZIC2, SASH1, GATD1, EGLN3, GRAMD1C, PMVK, CAD, SEPTIN9, BAALC, ANKDD1A, SERINC5, MGST1, PSMD9, S100A1, RAB11FIP2, SFSWAP, FAM107A, EPHB1, KIAA0930, RBCK1, DHRS3, TUG1, CRB1, SEMA3A, SOX6, NFE2L2, PIK3C2A, PLEKHH3, FUT9, PNPLA7, ADCY2, MPST, TP53BP2, POLH, FAM171B, HSF4, NHSL1, WASHC3, TTC12, ILK, ZSCAN5A, AKAP1, ENHO, PRXL2A, ANKRD9, SCRIB, C4orf36, FRMD4A, MST1, RGS20, TMED5, RAD54B, GSTT1, CHST10, ZSWIM7, ZNF415, ZCWPW2, MIX23, BRINP2, RANBP17, COL27A1, NBPF10, ETFA, OAF, LAMB2, SLC37A4, FAM181B, PC, CEP350, DDX3X, HCAR1, DNAJC28, LETMD1, ZNF395, MYO15B, CD38, TRIB2, IFI27L1, CLDN12, H6PD, SCO1, SMURF2, UTY, SMPD1, RFX2, PHYH, PTPRZ1, IZUMO4, DEDD, KANSL1L, PPP1R26, LAMA4, TRAK1, ENKUR, PAQR8, NEB, HIF3A, NTNG2, CLU, B3GALT1, DPH6, C19orf44, EZR, FGD6, ZNF439, FRS2, SPG21, SEC14L2, SH3BP2, CPEB4, PALLD, PON2, LRP6, MTERF2, EGFR, WLS, ANP32E, KAT2B, SERGEF, DDR2, WIPI1, DONSON, PCDH9, TBC1D10A, PTCH1, MKRN3, TGFB2, DNAAF9, WASF2, GCDH, SLC25A18, ARSD, GEN1, CTDSP1, NASP, TRPV3, STRIP2, THNSL2, GTF2IRD2B, MCRIP2, ZC3H12C, ZNF793, TBC1D17, NKAPL, MAMLD1, LRRC75B, DOCK1, FGF2, PLCE1, FAM76B, DNAH7, SMIM7, C1orf54, THBS4, ANGPT1, MXD3, UACA, KDM3A, ZNRF3, GNA13, ERAP2, MSANTD4, CMTM5, AHCYL2, PAMR1, GJA1, MSMO1, AGFG2, NDUFAF5, HIBCH, ZNF808, GABRG1, MMD2, MLC1, CLDND2, ACACB, SUPT6H, ETFDH, ZC3H11A, PLCH1, SGCE, ARRB1, DBI, UBAP2, CMTR2, NBPF3, SEMA4A, SMOX, MDC1, ZNF565, MYOM1, MXD4, WWOX, POMT2, PPARA, ZNF444, SLITRK2, INTS9, ADRB1, RGS9, SHROOM1, NCKAP5, BCL2, CPQ, CRAT, UVSSA, TTLL3, PLPP5, GLUL, ERI1, PPP6R2, IRF3, CRB2, POFUT2, CNTROB, C2orf72, CARMIL1, SYCP2, ARHGEF6, BRAP, GPRC5B, LTBP1, ERBIN, BBS4, TTC28, SH3PXD2B, ANKLE2, ZNF839, MBD3, HACL2, STOX1, RABL3, MTM1, C3orf70, PLCD4, PLCD3, SPON1, NPEPL1, ZNF433, DUSP11, ZNF621, PLA2R1, PIEZO1, UBE2G2, FAM111A, ABI1, COL4A5, CASP3, HEPH, LRCH4, PREX2, ZNF717, KCTD6, BAZ2B, NFAT5, MYOM2, LPIN1, NSUN6, SLC16A9, CARF, ZSWIM8, TOB2, SEPTIN4, SLC9A8, C2orf68, ITM2C, TMEM184B, LRP2BP, CKMT2, LPP, SPIRE1, CCDC127, CASP9, NUP43, BRINP3, SLC7A11, SAMD9L, TLE1, DST, EMX2, POP1, ZNF470, ZHX1, PTTG1IP, MAP3K14, SDC2, RALGAPA2, PHYHD1, BMP2K, NRP2, MYBPC1, CSGALNACT1, GMNN, RNPC3, ZNF678, RPAP1, HPS4, LRP1B, XPO1, C20orf203, TMT1A, PLEKHG1, C1orf198, EFNA1, DDHD1, FAM20C, PER3, ARSG, FBXO30, PIGF, CCDC7, PRTFDC1, PBLD, CTNND2, LYPLAL1, ATG14, SLC66A1, HADHA, SLC2A4RG, PLEC, NPL, WWC1, KIAA1755, FKBP9, REPS1, CHDH, ERMARD, GTPBP3, CLHC1, KMT5A, C1orf21, GARNL3, HSBP1L1, CBS, PTCHD1, PLD2, CYP2J2, FBXO46, SNRNP35, MICALL2, TIGD1, UBAP1, SSR3, LDLR, GNL3L, HHATL, ZNF790, MTSS2, METTL2A, KREMEN1, RASSF8, SOX2, COL23A1, ZNF334, DDAH2, HS2ST1, NEK1, PRKAG1, TSC22D2, GASK1B, TRIM8, KNOP1, BCKDHB, UNKL, SLC18B1, SLC22A5, AHCYL1, S1PR1, CFAP68, PRRX1, TMEM97, CTDSPL, KCNMB3, PCSK4, KLHL27, UBA3, PURG, AGT, TDRD3, PYGB, MFGE8, HIF1A, USP3, PFKFB4, BCAN, TP53I13, ZNF404, KLC4, MAPKAPK2, GBA2, TMEM116, ZBED8, COX15, DAAM2, NTRK2, INTU, LAMA3, NPAS3, PRCP, STOML1, COQ7, MIEF1, SELENBP1, CPT1A, TMEM87B, CST3, SLC27A1, AK3, ADAM33, MTARC1, LCNL1, NHLRC2, ZNF555, OGFRL1, OFD1, ADGRA3, TPP1, DCXR, GNA14, OSBPL2, IFIT3, DIO2, PITPNC1, HECTD3, PALM, MAMDC4, MAT2A, LARP4, KCNN3, ARHGEF26, CSPG5, CD44, ZBTB20, XYLT2, CHRDL1, COX20, MARCHF2, FMNL2, ID4, NTAN1, SHROOM3, WIPF2, FCGRT, PYROXD2, ADI1, KANK2, ROM1, TEAD1, FGFR2, BMP7, TSC22D4, LIFR, HAUS5, NR1D1, IL17RC, PDE3B, OSER1, PRR5, TIMP3, HPF1, HYI, TRIM66, UFD1, C16orf46, PATZ1, NOL3, DYNC2H1, MAST2, EEF2K, SOX5, HDAC1, DHRSX, KANK1, DGLUCY, PCYT1B, KLHDC9, SC5D, BMAL1, C1RL, GPATCH1, APC2, TMBIM1, HILPDA, TMEM237, DERL2, CECR2, YBEY, MXI1, ARMH1, MEIS2, PPP2R1B, TYW5, RBM3, CNTFR, ENTPD1, TBL2, TEP1, GSTM3, ALDH6A1, ELMOD2, ZMYM1, RIMKLB, MRPL43, PRKD1, FANCG, PARD3, TCF7L2, SPAG9, SERPINE2, TRMT44, STOM, ZFYVE21, ANKAR, TCAP, TANK, ZBTB37, UTRN, PDZRN3, PEX2, PSMC2, RPS6KA2, LIMK2, ZNF394, ARVCF, SORBS3, PARP3, FAM184A, CAT, MT1G, TMEM39A, EFEMP1, PAX6, IL17D, ANTXR1, PLSCR4, PHF13, UFL1, MAPRE1, RERG, RXRA, CRIP3, GPRC5C, HTRA1, RIDA, HSDL2, VANGL2, SYNE1, PARP10, TLCD4, RIN2, ZNF546, ABLIM1, C8orf76, FKBP10, SMG7, ARHGEF4, HAP1, PREX1, KLF15, RHOJ, TLCD5, ZNF550, ARAP2, NBPF20, NDRG2, ZBTB47, UAP1L1, SCRG1, MYCBPAP, MROH7, RMND5B, DENND2B, FHIP1B, SLC43A1, GOLIM4, AADAT, ZNF774, SGO2, FOXO1, ARHGAP5, TPD52L1, SMAD1, NEO1, TIMM29, GPN2, HUWE1, SMARCD2, FAM171A1, MCC, TRPS1, GRAMD1B, C1orf167, TRPV1, TRAPPC6A, ABRAXAS1, STXBP5, LRP1, NDUFA9, AHNAK, TRIM47, NFATC4, SCARA3, ANKRD35, DHRS12, POU3F2, CDH20, INPP5K, ASF1A, POLM, EML3, SORBS1, SNX30, WDFY2, WDFY3, VPS26C, SYCP3, APOE, IL11RA, KLHL17, CLYBL, MYH7B, SEMA4B, LRP4, ZNF625, HRH1, SLC1A2, TMPRSS5, ZNF462, FSTL3, RGL2, ACSBG1, TESK2, SPARCL1, MSI2, METRN, PAPLN, XRCC4, ASPH, CNN3, NBPF9, EFR3B, TMUB2, TRPM3, TMEM177, STARD3, ZHX3, NBPF14, KIAA1614, ZNF724, ACP6, FGF1, NSUN3, ACSL6, OSBPL11, FADS3, S100B, ATF6B, UBXN2A, MAP7D3, EIF4EBP2, BCAR3, OTUD7B, TRIL, GRIN2C, DGCR8, MAML1, TXNL4B, NBPF12, NPFFR1, AAAS, MAP3K5, NMNAT3, NKAIN4, THAP9, PLXNB1, ZNF280C, ACOT11, SAFB2, MDGA1, PPM1K, HFM1, NTM, SAMD4A, ADD3, MGAT4C, GREB1, SLCO1C1, HELQ, LRP10, NINL, RBM28, CPNE6, AGO2, ANAPC2, FNDC3B, SEMA3B, NADK2, NUP188, TCF3, SUV39H1, TNS2, ITPR2, CEP78, NBPF11, NR6A1, EPHX1, WDR6, WHAMM, TTYH1, SPPL2B, CERS1, RASSF7, PRKCA, NMNAT1, STX17, JAM2, HIVEP1, FARP1, RORA, BCL6, FBXO17, AMER2, DGKG, NFRKB, SLC3A2, SLC8B1, ARL6IP6, SLC1A3, SNORC, GTF2IRD1, IKZF2, FNTB, CSF1, PLIN2, ANOS1, RMI1, HSD17B14, AK4, NOTCH1, VSIR, HSD17B7, ADCY8, CMYA5, RNF169, ASRGL1, PAAF1, MT3, ATF7, CACNB1, ZIC1, DTNA, TLR4, TMEM47, NPAS2, FAH, CYB5B, ZNF518A, EDNRB, EXOSC10, UTP14A, LFNG, RGMA, RGN, RANBP3L, PDGFC, APCDD1, C19orf18, VSIG10, RUFY3, WDR59, PTAR1, MYH15, TMEM135, PMS2, DOCK7, LGI1, ZXDC, TBC1D22B, PAFAH2, EIF2S3, TNIK, DNHD1, PRKG1, STON2, MEIS1, LTBP3, ATP13A4, QPRT, TRIP6, DDAH1, CDC14B, MOB3A, HDHD3, HEPACAM, DPF3, C1GALT1, CTNNA2, CHPT1, ATP1A2, DAGLA, TEX15, ITSN1, GRM3, TNS3, TCEA3, ASAP2, IDH2, SP1, KARS1, MKLN1, MAPK4, ELOVL5, RRP8, SFXN5, THAP6, SLC25A33, MAOA, PLPP3, UBE4A, ZNF644, ITGAV, ZMAT1, FERMT2, GOLGA1, WDR31, ALDH9A1, CCDC191, ME1, PFKFB3, XAF1, ATOSB, LRIG1, EMID1, INPPL1, CDC42EP4, ZNF236, ZNF844, RFX4, SPTBN1, CABLES1, FSTL1, USP40, RHOB, ITGA7, SIRPA, WHR1, NUBPL, CASKIN1, CASKIN2, RNF213, GABRA2, ECE1, CEP152, FNBP1, SPEG, PPP2R3A, SCG3, FADS2, WBP1L, C5orf63, DDX17, AEBP1, SREBF1, KMT2C, ZC2HC1A, ITGA6, WDR41, ASPSCR1, DAPK2, IRAG1, RHPN1, MYO6, ZNF280D, ZNF516, SLC4A4, FAT1, USP21, ZNF117, FOXK1, PSD2, BCAT2, DTD2, BLTP1, ZNF549, ALDH7A1, MT1F, IRF9, CCDC24, LCN12, ZNF350, MT1X, LIMS1, LMO3, SIAE, NIT1, PCSK5, ACADS, RHOBTB3, MAML2, PLXNB2, INPP5B, POLR3H, SOX13, MIS12, NCAN, MTMR3, GIGYF1, SLC35A5, EIF2B4, PNPLA8, ID2, CHKA, FAIM, ZNF580, DPP10, OLFM2, ROBO3, MFHAS1, MINK1, ALPK1, GAN, ERLIN2, SENP3, P4HA1, RAB30, MVK, SNCAIP, SAP130, IQCK, KIF1B, FAXDC2
